Paper: PMC4703871
Gene lists read by software from the paper's tables and supplementary files (Rummagene). Names were converted to human gene symbols, whatever the organism studied; row order is not kept.

Column: ncomms10195-s5.xlsx-supplementary_table_4_male_monk-Unnamed_1; ncomms10195-s4.xls-Male_macaque_Juv_vs_EP_LP_table-Unnamed_1
Caption: Supplementary Data 4Expression of genes shown to be involved or potentially implicated in the onset of puberty during the infantile-early juvenile transition in the MBH of agonadal male rhesus monkeys, as assessed by DNA arrays
Genes (64): FGF1, FGFR1, FGFR2, GABBR1, GABBR2, GABPA, GABRA1, GABRA2, GABRA3, GABRA4, GABRA5, GABRA6, GABRB1, GABRB2, GABRB3, GABRD, GABRE, GABRG1, GABRG2, GABRG3, GABRP, GABRQ, GABRR1, GABRR2, GABRR3, GNRH1, GRIA1, GRIA2, GRIA3, GRIA4, GRID1, GRIK1, GRIK2, GRIK3, GRIK4, GRIK5, GRIN1, GRIN2A, GRIN2B, GRIN2C, GRIN2D, GRIN3A, GRIN3B, IGF1, IGF1R, KISS1, KISS1R, MAF, OPRD1, OPRK1, OPRL1, OPRM1, PDYN, PENK, TAC3, TACR3, TGFA, TGFB1, TGFB2, TGFBR1, TGFBR2, TGFBR3, TP53, USF2

Column: ncomms10195-s3.xlsx-Sheet1-Supplementary_Data_2_List_of_ZNF_genes_used_in_heatmap_construction_and_their_chromosomal_location
Caption: Supplementary Data 2List of ZNF genes used to generate gene expression heatmaps and density plots of mRNA levels (Fig. 2) derived from the interrogation of the MBH from agonadal juvenile-pubertal male macaques via Affymetrix DNA microarrays
Genes (87): FIZ1, ZFP14, ZFP28, ZFP30, ZFP82, ZNF114, ZNF132, ZNF134, ZNF135, ZNF146, ZNF154, ZNF160, ZNF17, ZNF175, ZNF180, ZNF181, ZNF223, ZNF224, ZNF225, ZNF226, ZNF227, ZNF229, ZNF233, ZNF234, ZNF235, ZNF256, ZNF260, ZNF264, ZNF283, ZNF30, ZNF304, ZNF320, ZNF324B, ZNF329, ZNF345, ZNF347, ZNF350, ZNF382, ZNF383, ZNF416, ZNF418, ZNF419, ZNF420, ZNF428, ZNF432, ZNF45, ZNF473, ZNF507, ZNF525, ZNF526, ZNF527, ZNF528, ZNF529, ZNF534, ZNF536, ZNF540, ZNF544, ZNF547, ZNF566, ZNF571, ZNF573, ZNF574, ZNF580, ZNF582, ZNF584, ZNF585A, ZNF585B, ZNF586, ZNF587, ZNF599, ZNF606, ZNF607, ZNF614, ZNF615, ZNF616, ZNF628, ZNF649, ZNF671, ZNF71, ZNF761, ZNF766, ZNF784, ZNF787, ZNF792, ZNF793, ZNF8, ZNF805

Column: ncomms10195-s3.xlsx-Sheet1-Unnamed_2
Genes (31): GATAD1, MAZ, PLAG1, ZEB1, ZHX1, ZHX2, ZMYM5, ZNF143, ZNF189, ZNF23, ZNF248, ZNF282, ZNF286A, ZNF300, ZNF335, ZNF337, ZNF34, ZNF365, ZNF37A, ZNF407, ZNF462, ZNF469, ZNF502, ZNF513, ZNF641, ZNF658, ZNF688, ZNF691, ZNF721, ZNF747, ZNF92

Column: ncomms10195-s3.xlsx-Sheet1-Unnamed_4
Genes (39): WIZ, ZNF117, ZNF124, ZNF136, ZNF14, ZNF177, ZNF20, ZNF208, ZNF253, ZNF254, ZNF266, ZNF273, ZNF317, ZNF333, ZNF358, ZNF414, ZNF429, ZNF43, ZNF430, ZNF44, ZNF440, ZNF441, ZNF442, ZNF443, ZNF490, ZNF493, ZNF558, ZNF563, ZNF626, ZNF627, ZNF669, ZNF682, ZNF69, ZNF708, ZNF721, ZNF77, ZNF823, ZNF91, ZNF92
